Gene lists read by software from the paper's tables and supplementary files (Rummagene). Names were converted to human gene symbols, whatever the organism studied; row order is not kept.

Genes (10): ATXN1 ATXN3 ATXN7 CACNA1A GRM1 ITPR1 PRKCG SPTBN2 TBP TRPC3
Column: ijms-23-09169.nxml--Disease
Caption: signaling might be an important pathway shared in several different types of SCAs. In **Table 1**  The main SCA subtypes associated with mGluR1-PKCγ signalingATXN1ATXN2ATXN3SPTBN2CACNA1AATXN7PRKCGITPR1TBPTRPC3GRM1

Paper: PMC9409119
